Paper: PMC9669088
Gene lists read by software from the paper's tables and supplementary files (Rummagene). Names were converted to human gene symbols, whatever the organism studied; row order is not kept.

Column: v1.xml-Table_1-Gene
Genes (67): ABCA1 ADAM12 ADAM17 ADAMTS2 ALCAM ANTXR1 ARID1A CCN2 CCND1 CMTM3 COL1A1 COL1A2 COL5A1 COL5A2 COL6A1 COL6A2 EMP3 FAP FBLN2 FGF2 FOSL1 GADD45A GJA1 GPC1 GYPC ICAM1 IGFBP3 IL6 ITGA11 ITGA2 ITGAV ITGB1 JUNB L1CAM LAMC1 LOX LOXL2 LTBP1 LTBP2 MME MMP2 MMP9 MYL9 OCLN OLFML2B PDPN PLAT PLAU PLAUR RELA RGS4 RPL17 SERPINE2 SLC22A4 SNAI1 SNAI2 SPARC TGFB1 TGM2 THBS1 THBS2 TPM1 TPM4 VCAM1 WNT5A ZEB1 ZEB2
